Paper: PMC12903339 (part 2 of 2)
Source: Rummagene, which extracts columns of genes from supplementary tables. Genes are given as human symbols even where the study used another organism, and not in the table's order.

Column: 40001_2026_3900_MOESM3_ESM.csv--HGNC_ID
Genes (2056): AAR2 AARS1 AARS2 AARSD1 AASDHPPT AASS ABCB6 ABCB7 ABCC1 ABCC10 ABCC11 ABCC12 ABCC2 ABCC3 ABCC4 ABCC5 ABCC6 ABCC8 ABCC9 ABCD1 ABCF1 ABRAXAS1 ACAD10 ACAT2 ACD ACLY ACOT7 ACP1 ACTB ACTN1 ACTR2 ACTR3 ACTR3B ACTR3C ACTR5 ACTR8 ACY1 ACYP2 ADA ADA2 ADISSP ADK ADPRH ADSS1 ADSS2 AFAP1L2 AHCY AHCYL1 AHCYL2 AHNAK AHR AHSA1 AIFM1 AIMP2 AIPL1 AK1 AKAP8 AKIRIN1 AKR1A1 AKR1B10 AKR7A3 AKT1 ALDH1A1 ALDH2 ALDH3A1 ALDOA ALPL ALYREF AMPD1 AMPD2 AMPD3 AMPH ANAPC1 ANAPC4 ANAPC7 ANGPT4 ANKLE1 ANKMY2 ANOS1 ANP32B ANP32E ANXA1 ANXA2 ANXA4 ANXA5 ANXA8L1 AP2A2 APAF1 APEH APEX1 API5 APLF APOBEC3F APPL1 APPL2 AR ARF1 ARF3 ARF4 ARF5 ARF6 ARHGAP10 ARHGAP12 ARHGAP15 ARHGAP20 ARHGAP21 ARHGAP23 ARHGAP26 ARHGAP27 ARHGAP35 ARHGAP42 ARHGAP45 ARHGAP9 ARHGDIA ARHGEF18 ARHGEF28 ARID1A ARID3A ARID3B ARID4A ARID4B ARL11 ARL14 ARL4A ARL4C ARL4D ARL5B ARMC6 ARPC2 ARPC5 ARPC5L ARPP21 ARRB1 ARRDC1 ARRDC2 ARRDC3 ARRDC4 ARRDC5 ARV1 ASF1A ASF1B ASH2L ASNS ASPG ASS1 ATAD2 ATAD2B ATAD5 ATF1 ATF2 ATF6 ATF7 ATG16L1 ATG16L2 ATM ATN1 ATP1A1 ATP2A2 ATP2B1 ATP2B3 ATP5F1A ATP5F1B ATP5PB ATP5PO ATP6V1A ATR ATRIP ATRX ATXN2L AURKA AURKB AVPR1B AZGP1 BABAM1 BACC1 BAG3 BAIAP2L1 BANP BARD1 BASP1 BAZ2A BCAP31 BCCIP BCKDK BCL11A BCL7B BDKRB2 BET1 BET1L BHLHE40 BIN2 BLM BMP2K BMP7 BNIP1 BOD1L1 BRCA1 BRCA2 BRD2 BRIP1 BRMS1 BRMS1L BRSK2 BUB3 BUD23 BZW1 C12orf43 C19orf53 C1D C1QBP C1orf174 C1orf35 C9orf78 CABP1 CABP2 CABP4 CACNA1B CACYBP CALD1 CALM1 CALM2 CALM3 CALML3 CALML4 CALML5 CALML6 CAMK1 CAMK1D CAMK1G CAMK2A CAMK2G CAMKV CAND1 CAPRIN1 CARM1 CARS1 CASK CASP7 CBFB CBX1 CBX3 CBX5 CCAR2 CCDC137 CCDC32 CCDC43 CCDC9 CCM2 CCNA2 CCNB1 CCNC CCNE1 CCNE2 CCNL1 CCNL2 CCNQ CCNT1 CCNT2 CCT2 CCT3 CCT4 CCT5 CCT6A CCT7 CCT8 CD7 CDC16 CDC20 CDC20B CDC23 CDC25A CDC25B CDC27 CDC37 CDC45 CDC73 CDCA8 CDK1 CDK10 CDK11A CDK11B CDK12 CDK13 CDK14 CDK15 CDK16 CDK17 CDK18 CDK19 CDK2 CDK20 CDK5 CDK8 CDK9 CDKL2 CDKN1A CDKN2B CEBPA CEBPB CENPF CENPO CEP131 CEP164 CEP85 CERK CERS1 CFAP58 CFL1 CFTR CGGBP1 CHAF1B CHAMP1 CHD5 CHD7 CHD8 CHEK1 CHEK2 CHFR CHMP2B CHMP4A CHMP4B CHMP4C CHMP7 CHN1 CHN2 CHTF18 CHTF8 CIRBP CKAP4 CKB CLASRP CLIC1 CLIC3 CLK3 CLPB CLSPN CMPK1 CMTR1 CNOT12 CNOT2 CNOT4 CNPPD1 CNST COCH COG3 COP1 COQ8B CORO1B COTL1 CPNE2 CPNE3 CPPED1 CPSF4 CPSF6 CREB5 CREBBP CRK CRYBB1 CRYGS CRYM CSE1L CSNK1A1 CSNK1A1L CSNK1D CSNK1E CSNK1G1 CSNK1G2 CSNK1G3 CSNK2A1 CSNK2A2 CSNK2B CSRP1 CSTF2 CSTF2T CSTF3 CTAG1A CTAG1B CTAG2 CTBP1 CTC1 CTCF CTCFL CTDP1 CTNNA1 CTNNB1 CTSC CTTN CYFIP1 CYLC2 CYP2E1 DAP3 DARS1 DARS2 DAW1 DAXX DBF4B DBN1 DBNDD1 DBNL DCK DCLRE1A DCLRE1B DCLRE1C DCTN2 DCX DDB1 DDX1 DDX17 DDX19B DDX21 DDX23 DDX24 DDX39A DDX39B DDX3X DDX3Y DDX46 DDX5 DDX50 DEK DHDDS DHFR DHFR2 DHX15 DHX16 DHX32 DHX33 DHX34 DHX35 DHX36 DHX37 DHX38 DHX40 DHX8 DHX9 DIP2C DKC1 DLAT DLG2 DLG4 DLST DMAP1 DMC1 DMD DMPK DNA2 DNAJA1 DNAJA2 DNAJA4 DNAJB1 DNAJB11 DNAJC11 DNAJC3 DNAJC6 DNAJC8 DNAJC9 DNMT1 DNMT3A DNMT3B DNPH1 DNTT DOC2B DOCK2 DOK2 DOLPP1 DOT1L DPP3 DPY30 DPYSL3 DQX1 DRC4 DSCC1 DSG2 DST DTYMK DUSP10 DUSP11 DUSP22 DUT DYDC1 DYDC2 E2F1 E2F2 E2F3 E2F4 E2F5 E2F6 ECT2 EDC3 EDF1 EDN2 EEF1D EEFSEC EFCAB3 EFCAB7 EFCAB9 EFTUD2 EGR1 EHMT1 EID3 EIF2AK4 EIF2B3 EIF3G EIF3J EIF4A1 EIF4A2 EIF4A3 EIF4B EIF4H EIF5 EIF5A EIF5A2 EIF5B ELAVL1 ELOVL1 ELOVL2 ELOVL3 ELOVL4 ELOVL5 ELOVL6 ELOVL7 ELP1 EMD EME1 ENAH ENO2 ENSA EP300 EPAS1 EPB41L1 EPHA4 EPHA6 EPHX2 EPS8L1 ERCC1 ERCC2 ERCC3 ERCC4 ERCC5 ERH ERMP1 ESR1 ESR2 ESRRA ETAA1 ETFA ETHE1 ETS1 ETS2 ETV1 ETV4 EVL EWSR1 EXO1 EXOSC6 EZH1 EZH2 FAAP100 FAAP24 FABP2 FAM131B FAM50A FANCA FANCB FANCC FANCD2 FANCE FANCF FANCG FANCI FANCL FANCM FARSA FBH1 FBL FBP1 FBXO21 FBXO22 FEN1 FERMT3 FES FGFR3 FGFR4 FH FHL1 FKBP3 FKBP5 FKBP6 FKBP8 FLCN FLI1 FOS FOSB FOSL1 FOSL2 FOXD2 FOXD4 FOXF2 FOXH1 FOXJ1 FOXJ2 FOXJ3 FOXK1 FOXK2 FOXL2 FOXM1 FOXN1 FOXN2 FOXN3 FOXN4 FOXO1 FOXO3 FOXO4 FOXO6 FOXP1 FOXP2 FOXP3 FOXP4 FOXR1 FPGS FRAT2 FRG1 FUBP1 FUS FXN FXR2 FZR1 G3BP1 G3BP2 GABRB3 GAGE12F GAK GAMT GANAB GAP43 GAPDH GAPVD1 GAR1 GARS1 GAS2L1 GATA1 GATA2 GATA3 GATA4 GATA5 GATA6 GATAD2B GBE1 GCSH GDAP1 GDAP1L1 GEN1 GET4 GFPT2 GIGYF1 GIGYF2 GINS3 GLDC GLG1 GLI1 GLI2 GMDS GMIP GMNN GMPS GNE GNL1 GNL3 GNL3L GNMT GPA33 GPATCH1 GPATCH4 GPATCH8 GPKOW GPR52 GPS1 GREM1 GRHL2 GRPEL1 GRWD1 GSPT1 GSS GSTZ1 GTF2A1 GTF2A2 GTF2B GTF3C3 H1-1 H2AC1 H2AC16 H2AX H2BC1 H2BC3 H3-3A H3-4 H3C1 H3C10 H3C11 H3C12 H3C2 H3C3 H3C4 H3C6 H3C7 H3C8 H4C1 H4C11 H4C12 H4C13 H4C14 H4C15 H4C16 H4C2 H4C3 H4C4 H4C5 H4C6 H4C8 H4C9 HAAO HABP4 HAGH HAGHL HAT1 HCLS1 HDAC1 HDAC2 HDAC3 HDAC4 HDAC7 HDAC8 HDAC9 HDGF HELB HELZ HEXIM1 HEXIM2 HGD HHAT HHATL HIC1 HIF1A HINT2 HIP1 HIP1R HK1 HLCS HLTF HMBOX1 HMG20A HMG20B HMGA1 HMGA2 HMGB1 HMGB2 HMGB3 HMGN1 HMGN2 HMGN3 HMGN4 HMGN5 HMMR HMOX1 HNF4A HNMT HNRNPA0 HNRNPA1 HNRNPA2B1 HNRNPC HNRNPCL1 HNRNPD HNRNPK HNRNPM HNRNPU HOXA3 HOXA7 HP1BP3 HRG HSD17B10 HSP90AA1 HSP90AB1 HSP90B1 HSPA1A HSPA4 HSPA4L HSPA6 HSPH1 HUS1 HYOU1 IDH1 IDH3A IDO1 IFITM1 IFRD2 IGF2BP1 IGF2BP2 IGF2BP3 IKZF1 IL1RN ILF2 ILF3 ILKAP INCENP INO80 INO80B INO80C INO80E IP6K3 IPO13 IPO5 IPO8 IQCH IQSEC3 IRAK1 IRF1 IRS4 ISCA1 ISCA2 ISG15 ISG20 ISYNA1 ITGAX IVD IVL IWS1 JAK2 JAZF1 JSRP1 JUN JUNB JUND KARS1 KASH5 KAT2A KAT2B KCNS3 KCTD15 KCTD16 KCTD17 KDM1A KDM4A KDM4B KDM4C KDM6A KDM6B KEAP1 KHDRBS1 KHSRP KIAA1191 KIF13B KIF4A KIFBP KLF1 KLF12 KLF15 KLF17 KLF2 KLF3 KLF4 KLF5 KLF6 KLF7 KLF8 KLF9 KLHDC4 KMT2A KMT2B KMT2C KMT2D KMT5B KMT5C KPNA2 KPNB1 KRT10 KSR2 LAGE3 LANCL2 LARP7 LASP1 LCK LCP2 LDHA LDHB LEMD2 LEMD3 LEO1 LGALS1 LGALS7 LGALSL LGMN LIG1 LIG3 LIG4 LMNB1 LONP1 LPIN1 LPIN2 LPIN3 LRATD1 LRATD2 LRCH1 LRCH2 LRCH3 LRIF1 LRR1 LRRC18 LRRC25 LRRC40 LRRC41 LRRC59 LRRC63 LRRIQ4 LRRK1 LRRN1 LRSAM1 LRWD1 LSG1 LSM11 LSM7 LSM8 LTA4H LYAR LYPLA1 MACF1 MACROD2 MACROH2A1 MACROH2A2 MAD1L1 MADD MAGEA4 MAGOHB MAJIN MALT1 MAP2K3 MAP2K7 MAP3K1 MAP3K2 MAP3K3 MAP3K4 MAP3K5 MAP4 MAP4K2 MAP4K3 MAP7 MAPK1 MAPK12 MAPK14 MAPK15 MAPK3 MAPK8 MAPKAPK5 MARCKS MARF1 MARK3 MAST1 MASTL MAT2B MAX MAZ MBD2 MBD3 MCCC2 MCM2 MCM3 MCM3AP MCM4 MCM5 MCM6 MCM7 MCPH1 MCRS1 MDC1 MDH1 MDN1 MECOM MECP2 MED12 MED12L MED13 MED13L MED14 MED18 MED31 MEI1 MEN1 MET MICA MIS18BP1 MITF MKI67 MLH1 MLH3 MLX MMS19 MORC3 MORC4 MOV10 MOV10L1 MPG MPHOSPH6 MPND MPZL1 MRE11 MRM2 MRPL34 MRPL49 MRPS11 MRTO4 MSH2 MSH3 MSH4 MSH5 MSH6 MSN MT1X MT3 MTA1 MTF2 MTREX MUS81 MUTYH MVK MXD1 MXI1 MYB MYC MYCN MYEF2 MYF5 MYF6 MYH10 MYH9 MYO10 MYO1C MYOCD MYOG MYOM2 MZF1 NAA10 NAA11 NAA15 NAA20 NAA30 NAA35 NABP1 NABP2 NACA NADK NAF1 NAGS NAIF1 NAMPT NANS NAP1L1 NASP NAT10 NAT16 NBN NCAPD3 NCAPG NCBP1 NCBP2 NCBP2L NCDN NDC80 NDOR1 NEFL NEK2 NEK4 NEK6 NEK7 NEK8 NELFB NEXMIF NFAT5 NFATC1 NFATC2 NFE2L3 NFKB1 NFKB2 NFRKB NFX1 NHEJ1 NHP2 NIPBL NIPSNAP1 NLGN4X NLRP2 NME4 NOC4L NOL12 NOL3 NONO NOP10 NOP9 NOS3 NOSIP NPM1 NR1H3 NR2C1 NR2C2 NR2F1 NR2F2 NR2F6 NR5A1 NRIP1 NSFL1C NSMCE1 NSMCE2 NSMCE3 NSMCE4A NSUN2 NT5DC2 NTRK1 NUCLEOLIN NUDC NUDCD2 NUDT14 NUDT18 NUDT21 NUFIP1 NUMA1 NUP107 NUP98 NVL NXNL1 OCM2 OGFR OGG1 OLA1 OPA1 OPHN1 OR2H1 ORC1 ORC2 ORC3 ORC4 ORC5 ORC6 OSBPL11 OSBPL9 OSGEP OSGEPL1 OTUB1 OXCT1 PA2G4 PABIR1 PABPC1 PABPC1L2A PABPC1L2B PABPC4 PACSIN1 PACSIN2 PACSIN3 PAF1 PAFAH1B1 PAFAH1B3 PAGE2 PAGE5 PAICS PAK4 PAK5 PALB2 PALM PAPSS1 PARK7 PARL PARM1 PARP1 PARP2 PARP3 PARP4 PASK PAX5 PAX8 PAXBP1 PAXIP1 PBRM1 PC PCBP1 PCK1 PCMT1 PCNA PCNP PCNT PCP4 PCSK9 PDAP1 PDCD2 PDCD4 PDCD6 PDE1B PDGFRA PDK1 PDK2 PDK3 PDK4 PDLIM2 PDS5A PDS5B PDXK PEA15 PEBP1 PEPD PES1 PEX5 PFDN1 PFKL PFKP PGD PGLS PGM1 PGM2 PGRMC1 PGS1 PHAX PHF1 PHF20L1 PHGDH PHLPP1 PHLPP2 PHPT1 PHYHD1 PHYKPL PI4K2B PIAS1 PIAS2 PIAS3 PIAS4 PIF1 PIGK PIGN PIK3C2A PIK3C2B PIK3C2G PIK3C3 PIK3CA PIK3CB PIK3CD PIK3CG PIK3R4 PIM2 PIN1 PINX1 PIPOX PIR PITRM1 PITX1 PKIB PKLR PKM PKMYT1 PLAT PLCB1 PLCB2 PLCB3 PLCB4 PLCD1 PLCD3 PLCD4 PLCE1 PLCG1 PLCG2 PLCH1 PLCH2 PLCL1 PLCL2 PLCZ1 PLK1 PLOD1 PLOD2 PML PMS1 PMS2 PNCK PNKD PNKP PNMT PNPO POC1A POC1B POLA1 POLA2 POLD1 POLD2 POLD3 POLD4 POLDIP3 POLE POLE2 POLE3 POLE4 POLH POLL POLM POLR1A POLR1B POLR1C POLR1E POLR2B POLR2D POLR2E POLR2G POLR2I POMT1 POMT2 POR POT1 POU5F1 PPARG PPM1D PPM1E PPM1F PPM1G PPM1K PPM1N PPME1 PPP1CA PPP1CB PPP1CC PPP1R10 PPP1R17 PPP1R1B PPP1R2 PPP1R7 PPP2CA PPP2CB PPP2R1A PPP2R1B PPP6C PPP6R3 PRDM16 PRDX1 PRDX3 PRDX4 PRDX6 PRIM1 PRIM2 PRKAR2A PRKAR2B PRKCB PRKCQ PRKCSH PRKD1 PRKD2 PRKD3 PRKDC PRMT1 PRMT2 PRMT3 PRMT5 PRMT6 PRMT7 PROSER2 PRP4K PRPF19 PRPF31 PRPF38A PRPF4 PRPS1 PRPS1L1 PRPS2 PRPSAP1 PRPSAP2 PRX PSAT1 PSKH1 PSKH2 PSMA1 PSMA2 PSMA7 PSMA8 PSMB11 PSMB5 PSMB6 PSMB8 PSMC3 PSMC4 PSMD10 PSMD11 PSMD12 PSMD13 PSMD5 PSMD6 PSMD8 PSME3 PSPH PTGES3 PTGES3L-AARSD1 PTMA PTMS PTPN23 PTPN5 PTPRG PURA PUS7 PYCR3 PYM1 RAB10 RAB1B RAB29 RAB32 RAB35 RAB38 RAB5C RAB6A RAB7A RAB7B RAB9A RAB9B RABGEF1 RABIF RABL2A RABL2B RAC1 RACGAP1 RACK1 RAD1 RAD17 RAD18 RAD21 RAD21L1 RAD23B RAD50 RAD51 RAD51AP1 RAD51B RAD51C RAD51D RAD52 RAD54B RAD54L RAD9A RALGAPA1 RAP1A RAP1GDS1 RAPGEF3 RARRES2 RASGEF1C RAVER1 RB1 RB1CC1 RBBP4 RBBP5 RBBP7 RBBP8 RBBP9 RBFA RBKS RBL1 RBL2 RBM14 RBM15B RBM33 RBM8A RBMY1A1 RBX1 RCC1 RCC2 RCOR1 RECQL RECQL4 RECQL5 REEP5 REL RELA RELB REM2 REPIN1 REST REV1 REV3L RFC1 RFC2 RFC3 RFC4 RFC5 RFPL3 RGMA RGS14 RGS3 RHBDL1 RHBDL2 RHBDL3 RHPN1 RHPN2 RIC8A RIDA RIF1 RING1 RINT1 RMI1 RMI2 RNASEH2A RNF10 RNF113A RNF2 RNF20 RNF222 RNF4 RNF40 RNF7 RNF8 ROCK1 ROCK2 RPA1 RPA2 RPA3 RPAIN RPAP1 RPAP3 RPL10 RPL10A RPL12 RPL13 RPL17 RPL19 RPL21 RPL23 RPL23A RPL26 RPL26L1 RPL27 RPL27A RPL31 RPL34 RPL36 RPLP1 RPLP2 RPN1 RPN2 RPP25 RPRD1A RPRD1B RPS10 RPS10-NUDT3 RPS11 RPS14 RPS15A RPS16 RPS17 RPS18 RPS19 RPS2 RPS20 RPS21 RPS23 RPS27 RPS27A RPS27L RPS28 RPS4X RPS4Y1 RPS4Y2 RPS6 RPS6KA4 RPS6KA5 RPS6KB2 RPS7 RPS8 RPSA RRAGA RRAGB RRAGC RRAGD RRAS2 RRM1 RRP8 RSBN1L RTCB RTEL1 RTF1 RTL6 RTN3 RTN4 RTRAF RUNX2 RUVBL1 RUVBL2 RYK RYR2 S100A7 S100A8 S100P SAE1 SAP30 SAP30BP SAP30L SARNP SARS1 SART3 SBDS SCGB1C1 SCLY SCRN2 SCYL1 SDF2L1 SDHA SEC16A SEC24B SEC61A1 SEC61A2 SEC63 SEM1 SENP1 SENP2 SENP5 SENP6 SENP7 SEPHS2 SEPTIN2 SERBP1 SERPINB12 SERPINH1 SET SETD1A SETD1B SETDB1 SETSIP SETX SF1 SF3B4 SFPQ SFR1 SGO1 SH3BP1 SH3GL2 SH3YL1 SHFL SHMT1 SHQ1 SIGMAR1 SIMC1 SIN3A SIN3B SIRPD SIRT1 SIRT2 SIRT3 SIRT4 SIRT5 SIRT6 SKIC8 SKP1 SLC25A19 SLC25A33 SLC25A36 SLC25A5 SLC25A6 SLC39A10 SLC3A2 SLC6A12 SLC7A10 SLC7A11 SLC7A13 SLC7A5 SLC7A6 SLC7A7 SLC7A8 SLC7A9 SLF1 SLTM SLX1A SLX4 SLX4IP SMAD3 SMARCA1 SMARCA2 SMARCA4 SMARCA5 SMARCAL1 SMARCC1 SMARCC2 SMARCE1 SMC1A SMC3 SMC5 SMC6 SMCHD1 SMG1 SMG5 SMG6 SMG7 SMU1 SNAI1 SNCG SND1 SNF8 SNRNP40 SNRNP70 SNRPA1 SNRPB SNRPD1 SNRPD3 SNRPE SNW1 SNX22 SOAT1 SOCS1 SOD2 SORL1 SOX5 SP1 SP100 SP110 SP140 SP140L SP3 SPA17 SPHK2 SPO11 SRC SRM SRP14 SRRM2 SRSF11 SRSF6 SRSF9 SSB SSRP1 ST6GAL1 STAG1 STAG2 STAT3 STAT5A STIP1 STK16 STK26 STN1 STOML2 STRADA STUB1 STX10 STX6 STX8 SUDS3 SULT1B1 SULT1C2 SULT4A1 SUMO1 SUMO2 SUMO3 SUN1 SUN2 SUPT16H SUPT5H SUV39H1 SUV39H2 SUZ12 SWI5 SYAP1 SYDE1 SYDE2 SYK SYNCRIP SYNE1 SYNE2 TADA1 TAF15 TAF2 TAF9 TAGLN TAGLN2 TAL1 TALDO1 TARDBP TBC1D10A TBC1D15 TBCA TBCD TBL1X TBPL1 TBX1 TBX15 TBX2 TCEA1 TCEAL7 TCF7 TCF7L2 TCHHL1 TCOF1 TCP1 TDP1 TDRD1 TDRD10 TDRD12 TDRD3 TDRD5 TDRD6 TDRD7 TDRD9 TDRKH TEAD1 TEAD2 TEAD3 TEAD4 TELO2 TEN1 TENM3 TEP1 TERB1 TERB2 TERF1 TERF2 TERF2IP TERT TEX13A TEX13B TEX2 TF TFAM TFAP2A TFAP2B TFAP2C TFAP4 TFE3 TFEB TFEC TFIP11 TFPT TFRC TGFBRAP1 THEMIS2 THG1L THOC1 THOC2 THOC3 THOC5 THOC6 THOC7 THRAP3 TINF2 TKT TLN1 TLN2 TMED10 TMEM109 TMEM201 TMPRSS13 TMSB10 TMSB4Y TMX1 TNFRSF6B TNIK TNIP1 TNIP2 TNIP3 TNKS TNKS2 TNNC1 TNNC2 TNPO2 TNPO3 TOMM34 TOP1 TOP2A TOP2B TOP3A TOP3B TOPBP1 TOR1AIP1 TOX4 TP53 TP53BP1 TP53RK TP73 TPI1 TPR TPRKB TPT1 TRAP1 TRAPPC2 TRAPPC2B TRAPPC4 TREX2 TRIM15 TRIM16 TRIM22 TRIM23 TRIM28 TRIM47 TRIM7 TRIP10 TRIP13 TRMT1 TRMT5 TRPC5 TRPS1 TSEN54 TSG101 TSPY1 TSPY10 TSPY2 TSPY4 TSPY8 TSPYL1 TSPYL2 TSPYL4 TSPYL5 TSPYL6 TSR1 TSSC4 TTBK1 TTBK2 TTI1 TTI2 TUBB TUBB1 TUBB2A TUBB2B TUBB3 TUBB4A TUBB4B TUBB6 TUBB8 TUBE1 TWF2 TXNDC17 TXNIP U2AF1L4 UAP1 UAP1L1 UBA1 UBE2A UBE2B UBE2D3 UBE2I UBE2M UBE2R2 UBR5 UBTF UBTFL1 UBXN1 UBXN2B UCHL1 UEVLD UFSP2 UGDH UGP2 UIMC1 UPF1 UPF2 UPF3A UPF3B UROS USF1 USF2 USP15 USP18 USP2 USP20 USP21 USP22 USP33 USP39 USP50 USP7 USP8 USP9X UTRN UTY VAMP1 VAMP2 VAMP3 VAMP4 VAMP5 VAMP8 VCP VDR VGLL4 VIRMA VPS18 VPS25 VPS28 VPS36 VPS39 VPS54 VRK1 VRK2 VRK3 WARS1 WDHD1 WDR31 WDR38 WDR4 WDR5 WDR5B WDR82 WEE1 WFS1 WHR1 WIPI2 WRAP53 WRN WRNIP1 WT1 XAGE2 XBP1 XPO1 XRCC1 XRCC2 XRCC3 XRCC4 XRCC5 XRCC6 XRN1 XRN2 YBX1 YBX3 YES1 YRDC YTHDF1 YTHDF2 YTHDF3 YWHAB YWHAE YWHAG YWHAQ YWHAZ YY1 YY2 ZBTB16 ZBTB44 ZBTB48 ZBTB9 ZC3H13 ZC3H18 ZC3HAV1L ZCCHC7 ZEB2 ZFP36L1 ZFP42 ZGPAT ZGRF1 ZKSCAN4 ZMIZ1 ZMIZ2 ZMYM2 ZMYND11 ZNF140 ZNF148 ZNF208 ZNF281 ZNF32 ZNF414 ZNF451 ZNF497 ZNF703 ZNF790 ZNF827 ZNF837 ZNHIT3 ZNHIT6 ZSCAN4 ZSWIM7
